Source: Rummagene, which extracts columns of genes from supplementary tables. Genes are given as human symbols even where the study used another organism, and not in the table's order.

Genes (23): ABCA5, ABCC5, ABCG2, ATP1B2, BCL2, BID, BSPRY, CD44, CMTM6, ECE2, EPAS1, HTRA3, MARCKS, MIF, NEDD4L, PHPT1, PTPRM, RUNX2, SLC9A9, SLIT3, TESK1, TGFBR2, TMSB10
Column: bcr3361-S1.DOCX-0-Target_Gene
Caption: Supplemental Materials and Methods can be found as Additional file **1**  Additional file 1Supplemental Materials and Methods. This file contains the experimental procedures not presented in the main text  Click here for file

Paper: PMC4053136
